Paper: PMC13729518
Gene lists read by software from the paper's tables and supplementary files (Rummagene). Names were converted to human gene symbols, whatever the organism studied; row order is not kept.

Column: mmc1.docx-2-Cell_number; mmc1.docx-4-Cell_number; mmc1.docx-5-Cell_number
Genes (10): C12orf57, C2, C3, C4A, C5, C6, C7, C9, PLAC8, SUPT20H

Column: mmc1.docx-3-Cell_number
Genes (9): C12orf57, C2, C3, C4A, C5, C6, C7, C9, SUPT20H
